Paper: PMC9257603
Gene lists read by software from the paper's tables and supplementary files (Rummagene). Names were converted to human gene symbols, whatever the organism studied; row order is not kept.

Column: CB-003-D2CB00101B.nxml--Protein_1
Caption: on the surface of the interface were observed crosslinked via lysine (S19 (K29)–L31 (K70)) (**Table 1**)  Ultra-long crosslinks (≥40 Å) observed in ribosomal proteinsL36L20L29L27L19L18L32S15S4S19L17S3L21
Genes (8): RPL18 RPL21 RPL27 RPL29 RPL32 RPL36 RPS15 RPS19
